Paper: PMC7817020
Gene lists read by software from the paper's tables and supplementary files (Rummagene). Names were converted to human gene symbols, whatever the organism studied; row order is not kept.

Column: pcbi.1008517.s021.docx-0-Gene; pcbi.1008517.s005.docx-0-Gene
Caption: Submitted filename: Rebuttal.docx  Click here for additional data file
Genes (15): CAPNS1 ATXN10 EFNB3 ABR COPS5 APPBP2 DSTN ARL1 CUL5 CAMK2B DCTN6 CSNK1A1 GNB1 ADRM1 HIC2

Column: pcbi.1008517.s021.docx-0-Gene_1; pcbi.1008517.s005.docx-0-Gene_1
Caption: Submitted filename: Rebuttal.docx  Click here for additional data file
Genes (15): PFAS MRPL17 MAPK11 KCNMA1 SHOC2 PPP1CC KLC1 UBL3 MAPRE3 TREM2 TMEM147 ZNF207 MAPRE1 RAB1A MOB4

Column: pcbi.1008517.s003.docx-0-Gene
Caption: PFAS. As common variants identified through GWAS are often tagging loci harbouring rare variants, **S1 Table**  Selection probabilities (from the application of NETPAGE to ADSP) for the 21 genes reported in the recent GWAS by (Kunkle et al., 2019) [24].If a gene did not have any SNVs mapped to it, and therefore was not included in network propagation, this resulted in missing selection probabilities (NA values).(DOCX)  Click here for additional data file
Genes (14): CR1 PTK2B CD2AP TREM2 PICALM SPI1 SORL1 INPP5D HLA-DRB1 BIN1 MS4A2 NYAP1 CLU EPHA1

Column: pcbi.1008517.s003.docx-0-Gene_1
Genes (13): ADAMTS1 IQCK ADAM10 FERMT2 APOE CASS4 ACE OARD1 WWOX SLC24A4 NDUFAF6 ABCA7 ECHDC3

Column: pcbi.1008517.s007.docx-0-Gene
Caption: differential expression analysis in the Mount Sinai dataset for parahippocampal gyrus are reported in **S5 Table**  Differential expression analysis uncorrected, two-tailed p-values on the MSBB RNA-seq dataset for the 30 genes selected from ADNI and ADSP.The + or–sign in brackets next to the p-value represents the direction of effect detected. Pairwise comparisons were performed for normalised expression levels against CERAD diagnosis using the nonparametric Dunn’s test. Values in boldface are the ones that remained significant after a two-fold multiple testing correction (Benjamini-Hochberg for the multiple pairwise comparisons for a given gene, Bonferroni for the number of genes tested). In total, 16 genes were seen to be significantly dysregulated in at least one comparison.(DOCX)  Click here for additional data file
Genes (11): APPBP2 DSTN CUL5 CAPNS1 DCTN6 ARL1 ABR COPS5 ADRM1 ATXN10 CAMK2B

Column: pcbi.1008517.s007.docx-1-EFNB3
Genes (16): RAB1A PFAS MAPRE1 MAPK11 MRPL17 KLC1 GNB1 TREM2 MOB4 PPP1CC MAPRE3 SHOC2 HIC2 KCNMA1 ZNF207 UBL3
